Paper: PMC6018013
Gene lists read by software from the paper's tables and supplementary files (Rummagene). Names were converted to human gene symbols, whatever the organism studied; row order is not kept.

Column: v1.xml-Table_1-Unnamed_4
Genes (24): TACR1, CHRM1, LPAR1, CHRM4, ADRB1, GCGR, AGTR1, HRH1, CNR1, CXCR1, GRM5, EDNRB, CXCR4, NTSR1, CCR9, P2RY12, P2RY1, RHOD, SMO, CCR5, S1PR1, ADRB2, FFAR1, CCR2

Column: v1.xml-Table_2-GPCR
Genes (21): CNR1, P2RY1, CXCR4, HRH1, CCR9, GRM5, LPAR1, CHRM1, S1PR1, AGTR1, RHOD, CHRM4, EDNRB, CCR5, P2RY12, ADRB2, CCR2, GCGR, ADRB1, SMO, NTSR1
